Paper: PMC9886283 (part 158 of 238)
Gene lists read by software from the paper's tables and supplementary files (Rummagene). Names were converted to human gene symbols, whatever the organism studied; row order is not kept.

Column: Table1.XLSX-target_module_dn_symbol-Unnamed_114
Caption: Click here for additional data file
Genes (2464): A2M AACS AAGAB AAK1 AAR2 AARS1 AARSD1 AATF ABCA7 ABCC2 ABCC5 ABCC6 ABCD1 ABCE1 ABCF3 ABHD3 ABRAXAS2 ABT1 ACADVL ACAN ACAP1 ACAT2 ACBD3 ACBD4 ACIN1 ACKR3 ACKR4 ACOT9 ACSL3 ACSM5 ACTB ACTR1B ACVR1 ACVRL1 ADAMDEC1 ADAMTSL2 ADAP2 ADCY6 ADD1 ADGRA3 ADGRG2 ADI1 ADO ADPRH ADRA2C AEN AFF1 AFF4 AFTPH AGFG2 AGPAT1 AHCY AIMP2 AIP AK1 AKAP10 AKAP7 AKIP1 AKR1B1 AKR1C1 AKR7A2 AKT1 ALAS1 ALCAM ALDH3B1 ALDH7A1 ALDH9A1 ALDOA ALOXE3 AMD1 AMOT AMPH ANAPC1 ANAPC13 ANAPC2 ANGPT2 ANKFY1 ANKHD1 ANKRD2 ANO3 ANP32A ANP32E ANPEP ANXA3 ANXA4 ANXA5 ANXA7 ANXA9 AOX1 AP1AR AP1G2 AP1M2 AP1S2 AP2S1 AP3B2 AP4E1 AP5Z1 APAF1 APBA3 APC APC2 APEX1 APH1B APLP1 APLP2 APOO APP APPBP2 APPL1 APRT AR ARF4 ARFGEF1 ARFIP2 ARHGAP15 ARHGAP25 ARHGAP29 ARHGAP33 ARHGAP5 ARHGDIA ARHGEF10 ARHGEF16 ARHGEF7 ARID3B ARID5A ARK2N ARL1 ARL2 ARL6IP1 ARL6IP4 ARL8B ARMC7 ARMCX6 ARNT2 ARPC1A ARPC1B ARPC4 ASAP2 ASB13 ASCC3 ASF1B ASGR1 ASH2L ASPM ATAD3A ATF6 ATG13 ATG4A ATG5 ATG7 ATMIN ATOX1 ATP11B ATP13A1 ATP13A2 ATP1A1 ATP1B1 ATP1B2 ATP1B3 ATP5F1D ATP5F1E ATP5MC1 ATP5MC2 ATP5MF ATP5MG ATP5MJ ATP5PD ATP6V0B ATP6V1A ATP6V1D ATP6V1H ATP8A2 ATP8B4 ATR ATRNL1 AUNIP AVEN AVPR1A AXL B2M B3GALT2 B4GALNT1 B4GALT5 B4GAT1 BABAM2 BAMBI BANF1 BANP BASP1 BAZ2B BBC3 BBIP1 BCAN BCL7A BCL7B BCL7C BCOR BCORL1 BDH2 BICD2 BICRAL BIRC5 BLMH BLVRA BLZF1 BMAL1 BMERB1 BMP5 BMPR1A BNIP3 BNIP3L BOP1 BRCA1 BRCA2 BRCC3 BRD3 BRD8 BRD9 BRINP1 BRIX1 BSPRY BTBD1 BTBD8 BTG2 BTN3A3 BUB1B BZW1 C11orf24 C1R C1orf115 C2 C2CD5 C9orf78 CA2 CA5B CA9 CAB39 CABP1 CACNA1H CACNA1I CADM3 CALB2 CALM3 CALU CAMK1D CAMK1G CAMK2B CAMKV CAMLG CAMSAP2 CAMTA2 CANT1 CANX CAPN11 CAPN15 CAPN3 CAPN7 CAPNS1 CAPRIN1 CAPZA2 CARD10 CARM1 CASC3 CASP5 CASS4 CAST CBFA2T2 CBFA2T3 CBL CBS CBX5 CBX8 CCDC170 CCDC28B CCDC51 CCDC57 CCDC59 CCDC93 CCHCR1 CCL11 CCN2 CCN5 CCNA2 CCNB1 CCNB2 CCND3 CCR2 CCT3 CCT4 CCT5 CCT6A CCT7 CD151 CD160 CD163 CD2BP2 CD320 CD37 CD40 CD44 CD53 CD68 CD74 CD93 CDADC1 CDC14B CDC20 CDC23 CDC25B CDC25C CDC34 CDC37 CDC42 CDC42EP4 CDC45 CDC6 CDCA3 CDCA8 CDH11 CDH13 CDH15 CDH2 CDH5 CDH9 CDK1 CDK10 CDK19 CDK20 CDK4 CDK5R2 CDK5RAP2 CDK7 CDKN1B CDKN2A CDKN2D CDON CDR2L CEBPB CEMIP2 CENPA CENPM CENPQ CEP104 CEP162 CEP164 CEP43 CEP63 CEP70 CES2 CFAP44 CHAF1B CHD3 CHD9 CHEK2 CHERP CHI3L1 CHIC2 CHM CHMP4A CHMP7 CHPT1 CHRNB1 CHST1 CHSY1 CIC CIRSR CKAP4 CKS1B CKS2 CLCN3 CLDN15 CLDN18 CLEC2B CLEC4A CLIC1 CLIP1 CLN6 CLPB CLPP CLSTN1 CLSTN3 CLTB CLTC CMC2 CMPK1 CNKSR2 CNN1 CNN2 CNNM4 CNOT1 CNPY2 CNR2 COASY COBL COG4 COIL COL3A1 COL5A3 COL8A2 COLEC12 COLGALT1 COMMD3 COMMD4 COMMD9 COMP COMT COPB1 COPG1 COPS6 COPS7A COPS8 COPZ1 COPZ2 COQ10B COQ2 COQ3 COQ8A CORIN COTL1 COX10 COX16 COX4I1 COX6A1 COX6B1 COX7A2 COX8A CPLX2 CPNE3 CPSF6 CPTP CRABP2 CRB1 CREB3L1 CRIP2 CRIPT CRISP2 CRK CRMP1 CRTAP CRYZ CSE1L CSF1 CSF2 CSF2RB CSK CSNK1G3 CSRNP2 CSRNP3 CSRP1 CSTA CSTF2 CTDSP2 CTNNB1 CTNND1 CTPS1 CTSE CTSH CTSL CTSV CTSW CUBN CUL1 CUL2 CUL4B CUL9 CUTA CUTC CXCL8 CXCL9 CYB5R3 CYLD CYP2D6 CYP2J2 CYP46A1 CYP4F11 CYP7B1 DAAM2 DACH1 DAG1 DARS1 DBF4 DBR1 DCAF15 DCK DCLK2 DCLRE1A DCPH1 DCPS DCTPP1 DDB1 DDB2 DDI2 DDX17 DDX18 DDX27 DDX46 DDX5 DDX50 DECR2 DENND1A DENND1C DENND2A DENND6B DENR DHCR7 DHFR DHRS1 DHRS11 DHRS12 DHRS7 DHRS7B DHX15 DHX32 DIDO1 DIPK1A DIRAS3 DIS3 DKK1 DKK3 DLC1 DLD DLGAP5 DLX5 DMAC2 DMAC2L DNAH17 DNAI4 DNAI7 DNAJA3 DNAJB2 DNAJB5 DNAJB9 DNAJC13 DNAJC22 DNAJC28 DNMBP DNMT3A DNPH1 DOCK4 DOCK9 DOLK DPP8 DPY19L4 DPYSL2 DRAP1 DRC11 DRICH1 DSC3 DSG3 DST DTL DTX2 DTX3 DUS1L DUSP10 DUSP11 DUSP14 DUSP26 DUSP3 DUSP8 DUT DYNLL1 DYNLRB1 DYNLT1 E2F6 E4F1 ECD ECHS1 ECM1 ECT2 EDC4 EDF1 EDRF1 EEF1A1 EFCC1 EFHC1 EFHD1 EFHD2 EFNA3 EFNB1 EFR3B EGF EGLN1 EGR2 EGR4 EHBP1 EHD1 EHD2 EHHADH EIF1AX EIF1B EIF2S2 EIF3F EIF3H EIF3K EIF4A1 EIF4A3 EIF4B EIF4G1 EIF4H EIF5 EIF5A ELAC2 ELAPOR1 ELAVL2 ELF1 ELK1 ELK4 ELMO2 ELOA ELOB ELOVL5 ELP4 ELSPBP1 EMC8 EMC9 EML1 ENAH ENDOD1 ENG ENO1 ENO3 ENOX2 ENPP2 ENTREP1 ENTREP2 EPB41L2 EPHA2 EPHA5 EPHB1 EPN2 EPS8L1 ERBB4 ERBIN ERGIC3 ERI2 ERICH1 ESPL1 ETF1 ETFB ETS2 ETV7 EVL EXO1 EXOG EXTL1 F10 FABP5 FABP6 FADD FADS2 FAM110B FAM124B FAM168B FAM20B FAM216A FAM222B FAM53C FANCC FANCI FARSA FASTKD4 FAT2 FAXDC2 FBL FBLN1 FBLN2 FBXL4 FBXL6 FBXL7 FBXO22 FBXO28 FBXO5 FBXO7 FCER1G FCGRT FCRL2 FDFT1 FDPS FDX1 FEN1 FES FEZF2 FFAR3 FGD1 FGD2 FGD6 FGF12 FGF5 FGFR2 FGGY FHL2 FIBP FKBP11 FKBP14 FKBP15 FKBP1A FKBP3 FKTN FLNA FLT1 FOCAD FOSL1 FOXA1 FOXC1 FOXD2 FOXG1 FOXI1 FOXJ1 FOXM1 FPR3 FRG1 FRY FSTL1 FTH1 FTL FTO FUBP1 FUS FUT1 FUT8 FXR2 FYB1 FZD9 G3BP1 GABPB1 GABRA1 GABRA4 GABRP GAL3ST1 GAL3ST4 GALNT12 GAN GANAB GAREM1 GAS7 GATA6 GATAD1 GATD3 GBX2 GCFC2 GCKR GCN1 GCNT1 GDF10 GDF15 GDPD3 GEMIN2 GEMIN4 GFPT1 GFUS GGCT GGPS1 GID4 GID8 GIMAP5 GINS1 GINS2 GIPC1 GJA5 GJB3 GK GLOD4 GLRX5 GLYR1 GMDS GMFB GNAI2 GNAQ GNAS GNG13 GNL3 GNLY GOLGA3 GOLIM4 GOLPH3L GOLT1B GON4L GPATCH3 GPC1 GPHN GPI GPR3 GPR39 GPR63 GPRC5A GPRC5B GPT GPX1 GRB14 GRB7 GREB1L GRHPR GRIK4 GRK3 GRM5 GSDMB GSS GSTA3 GTF2E2 GTF2F2 GTF2H5 GTF3A GTF3C4 GTPBP2 GTPBP8 GUF1 GULP1 GYS1 GZMH H2AC25 H2AX H2BC11 H2BC5 H3-3B H6PD HACD3 HADHA HAND2 HAPLN2 HARS2 HAUS4 HBP1 HBQ1 HCFC1 HDAC1 HDAC2 HDAC6 HDDC2 HEMK1 HGD HGSNAT HHAT HIBCH HIGD2A HILPDA HIPK2 HJURP HK1 HK2 HLA-B HLA-C HLA-DQB1 HLA-F HLTF HLX HMG20B HMGA2 HMGB2 HMGCL HMGCR HMGCS1 HMGN3 HMGXB3 HMOX2 HNMT HNRNPA1 HNRNPAB HNRNPD HNRNPF HNRNPH1 HNRNPR HNRNPU HOXA10 HOXA3 HOXC6 HOXD9 HPF1 HPN HPRT1 HPS1 HPSE2 HR HSBP1 HSD17B10 HSD17B12 HSD17B6 HSD17B7 HSF2 HSF4 HSP90AA1 HSPA4 HSPA5 HSPA8 HSPB1 HSPB3 HSPB8 HSPBAP1 HSPD1 HSPE1 HTATSF1 HTN3 HTR2B HTT HYAL2 HYAL4 IBTK ICAM3 ICAM4 ICAM5 ID2 IDH1 IDH3A IDUA IER3 IER5 IFI27 IFITM2 IFNAR1 IFNGR1 IGF2BP2 IGFBP4 IGFBP6 IGSF3 IKBKB IKBKG IKZF5 IL10RA IL13RA1 IL18RAP IL1RN IL24 IL2RB IL33R IL6ST IL7R ILK IMP4 IMPA2 IMPDH2 INA INAVA INHBB INTS11 INTS14 INTS8 IP6K1 IPO5 IPPK IQCE IQGAP1 IQGAP2 IQSEC2 IRF8 ITGA4 ITGB1BP1 ITGB3BP ITGB4 ITGB5 ITGB6 ITPKC ITPR3 ITPRID2 IVD JADE1 JADE3 JAKMIP2 JAM3 JCAD JHY JMJD6 JPH2 JPT1 JUNB KANK3 KARS1 KAT2B KAT7 KAT8 KATNB1 KCMF1 KCNAB1 KCNC1 KCND2 KCNIP1 KCNIP2 KCNJ9 KCNK15 KCNK2 KCNMA1 KCNMB2 KCNMB4 KCNN2 KCNN3 KCTD20 KCTD3 KDELR2 KDM1A KDM3A KDM8 KDSR KERA KHNYN KHSRP KIAA0319 KIAA0586 KIF14 KIF15 KIF18A KIF18B KIF1B KIF1C KIF20A KIF20B KIF22 KIF23 KIF2A KIF3C KIF4A KIFC1 KIRREL1 KLF11 KLF12 KLF7 KLF8 KLHL18 KLHL27 KLHL29 KLK1 KLRB1 KLRD1 KNTC1 KPNA2 KPNA4 KPNA5 KRT10 KRT18 KRT23 KRT32 KRT76 KRT8 KRT9 LACTB2 LAMB1 LAMP2 LANCL2 LAP3 LARGE1 LARP1 LCOR LDHA LDHB LEPR LETMD1 LFNG LGALS1 LGALS2 LGALS4 LGI1 LIG1 LIG3 LIG4 LILRA5 LILRB5 LIMS1 LIPA LLGL1 LMBR1L LMBRD1 LONP1 LOXL2 LPAR1 LPAR6 LPGAT1 LPIN1 LPIN2 LRIF1 LRP4 LRP6 LRP8 LRRC1 LRRC15 LRRC42 LRRC8B LRRC8E LRRTM4 LSM3 LSM4 LSM5 LSM6 LSM7 LSM8 LXN LY6G6C LY6H LYPLA1 LYRM1 LYRM2 LYRM4 LZTFL1 LZTR1 M6PR MACF1 MACO1 MAD2L1 MADD MAEA MAFF MAGED1 MALT1 MAN1A1 MAN2B1 MAN2C1 MAOA MAP1S MAP2K2 MAP2K3 MAP3K11 MAP3K3 MAP3K7 MAP3K7CL MAP4K2 MAPK6 MAPK8IP1 MAPK8IP2 MAPKAPK2 MAPKBP1 MAPRE1 MARCKS MARCKSL1 MAST4 MATN1 MAZ MBNL2 MBOAT2 MBOAT7 MBTD1 MC4R MCM10 MCM3 MCM5 MCM6 MCTS1 MCUB MDH1 MDK MDM2 MECP2 MED12 MED16 MED25 MEGF6 MEIS2 MELK METAP1 METTL22 MGAT2 MGAT4B MGRN1 MID2 MIF MIIP MINPP1 MIPEP MKI67 MKRN2 MLF2 MLLT10 MLX MMADHC MMD MMP17 MMP19 MMP2 MMP28 MMP3 MMRN2 MOGS MOK MPDU1 MPST MPV17 MRE11 MRGBP MRM3 MRNIP MROH7 MRPL12 MRPL15 MRPL17 MRPL18 MRPL20 MRPL22 MRPL3 MRPL4 MRPL42 MRPL9 MRPS12 MRPS2 MRPS27 MRPS28 MRPS30 MRPS31 MRPS33 MRPS34 MRPS35 MRS2 MRTO4 MS4A2 MS4A6A MSL1 MSN MSX1 MT1X MTERF3 MTF2 MTFR1 MTG1 MTHFD1 MTHFSD MTIF2 MTMR12 MTMR3 MTMR6 MUL1 MXD1 MXD3 MXD4 MYBL2 MYC MYCBP MYCT1 MYF5 MYL12B MYL6B MYL9 MYO15B MYO1C MYO1E MYO5A N4BP3 NAALAD2 NAALADL1 NACA NAP1L1 NAP1L4 NAPA NAPG NAV3 NBPF10 NBR1 NCAN NCAPD2 NCAPG2 NCAPH NCBP3 NCF2 NCF4 NCKIPSD NCOA3 NCR3 NDC1 NDUFA10 NDUFA3 NDUFA5 NDUFA9 NDUFAF3 NDUFAF4 NDUFB3 NDUFB6 NDUFB8 NDUFC1 NDUFS3 NDUFS8 NEK11 NEK4 NEK7 NELFCD NENF NEUROD2 NEUROD6 NF1 NFATC1 NFATC4 NFIB NFIX NFKBIA NFKBIB NFKBIL1 NFX1 NFYC NGFR NHERF2 NHLH1 NHLH2 NHP2 NIPA2 NIPBL NIPSNAP1 NIPSNAP3B NISCH NIT1 NIT2 NLGN1 NMD3 NME7 NMI NNT NOC4L NOD1 NOL6 NOLC1 NONO NOP10 NOP56 NPAT NPC2 NPDC1 NPEPL1 NPEPPS NPLOC4 NPM1 NPM3 NPTN NPY1R NR0B2 NR2C2 NR2E1 NR2F6 NR4A1 NR4A3 NR6A1 NRDC NRDE2 NRG2 NRGN NRIP1 NRIP2 NRN1 NRP1 NSA2 NSD3 NSFL1C NT5C2 NT5DC2 NT5DC3 NT5E NT5M NTHL1 NTM NTSR2 NUCB1 NUCB2 NUCKS1 NUDC NUDCD3 NUDT11 NUDT13 NUDT15 NUDT18 NUDT9 NUFIP1 NUMA1 NUP107 NUP133 NUP155 NUP188 NUP210 NUP37 NUP43 NUP54 NUP58 NUP62 NUP85 NUP88 NUSAP1 NXPH3 NXPH4 OARD1 OAT OAZ1 OAZ2 OBSL1 OCEL1 OCRL OGG1 OPN3 OPRL1 OR10H3 ORAI2 ORC1 ORC4 ORC6 ORMDL2 OS9 OSBP2 OSBPL10 OVOL1 OVOL2 OXA1L OXLD1 OXSM OXSR1 P3H3 P4HA2 PACC1 PAFAH1B1 PAFAH1B3 PAICS PALM PAOX PAPOLA PAQR6 PARN PARP1 PARP3 PASK PAX8 PBK PBXIP1 PCBD1 PCBP2 PCBP4 PCCB PCDH12 PCDHA9 PCDHB11 PCDHGC3 PCGF2 PCLAF PCM1 PCMT1 PCNA PCNX1 PCOLCE2 PCSK2 PCYOX1L PDCD1LG2 PDCD4 PDCD6IP PDE1B PDE5A PDE7B PDGFRA PDHB PDHX PDIA2 PDIA5 PDK1 PDLIM1 PDLIM2 PDLIM4 PDLIM5 PDPN PDSS1 PEBP1 PEF1 PEG10 PEMT PEPD PER3 PES1 PEX14 PEX19 PEX3 PEX5L PFAS PFDN1 PFDN2 PFKFB1 PFKFB2 PFKFB4 PFN1 PGD PGK1 PGLYRP4 PGRMC1 PHF24 PHGDH PHIP PHKG1 PHKG2 PHLDB1 PHTF2 PHYH PIAS3 PIGB PIGT PIGV PIK3C3 PIK3CA PIK3R3 PIK3R5 PILRA PIM2 PIN1 PIN4 PINK1 PIP4K2B PIPOX PIR PISD PITPNA PITPNC1 PITRM1 PJA2 PKD2 PLA2G15 PLA2G4A PLA2G4C PLA2G5 PLA2G7 PLA2R1 PLAC8 PLAGL1 PLCE1 PLCG1 PLEKHA5 PLEKHB1 PLEKHG3 PLEKHH3 PLEKHO2 PLIN2 PLIN3 PLK1 PLK2 PLK4 PLN PLS3 PLSCR4 PLXNA1 PLXNB3 PMAIP1 PMEPA1 PMF1 PMP22 PMPCB PMS1 PNO1 PNPLA2 PODXL POF1B POFUT2 POGLUT2 POLA2 POLB POLD2 POLD4 POLDIP2 POLI POLM POLR2G POLR2H POLR2L POLR3F POLR3K POMP POP4 PPA2 PPCDC PPDPF PPIA PPIE PPIF PPIH PPIP5K2 PPM1H PPP1CA PPP1R10 PPP1R12A PPP1R14B PPP1R16B PPP1R26 PPP1R37 PPP1R3A PPP1R7 PPP1R8 PPP1R9A PPP2CA PPP2R1B PPP2R2A PPP2R5D PPP2R5E PPP3CA PPP3CB PPP6R3 PRAMEF10 PRC1 PRCP PRDM5 PRDX3 PRDX4 PRELID3A PRIM1 PRKAA1 PRKAA2 PRKAB1 PRKAB2 PRKACA PRKAG1 PRKAG2 PRKCSH PRKD1 PRKG1 PRKN PRKRIP1 PRKX PROCR PRODH2 PROM1 PROS1 PRPF4 PRPF40A PRPH2 PRPS2 PRR3 PRRG1 PRRG2 PRSS23 PRUNE1 PRUNE2 PSEN1 PSIP1 PSKH1 PSMA4 PSMA5 PSMA7 PSMB1 PSMB8 PSMC4 PSMC6 PSMD11 PSMD13 PSMD14 PSMD4 PSMD7 PSMD8 PSMD9 PSME1 PSMF1 PSPH PSTPIP2 PTCD2 PTCH2 PTDSS2 PTGDS PTGES2 PTGS1 PTGS2 PTK2 PTK2B PTMA PTOV1 PTP4A1 PTP4A3 PTPA PTPN1 PTPN12 PTPN18 PTPN2 PTPRC PTPRE PTPRH PTPRN PTPRR PTS PTTG1 PUF60 PUM2 PUM3 PUS1 PUS7 PXDC1 PXMP2 PYCARD PYGL PYGM QPRT R3HCC1 R3HCC1L R3HDM1 RAB11FIP5 RAB14 RAB15 RAB1A RAB1B RAB21 RAB22A RAB2A RAB33B RAB36 RAB5A RAB5C RAB6A RABIF RACGAP1 RACK1 RAD23B RAD50 RAD51B RAD52 RAE1 RAI14 RAMP1 RAMP2 RANBP1 RAP1GAP RAPGEF3 RAPGEF5 RARG RASAL1 RASAL2 RASSF7 RBBP4 RBFOX1 RBM14 RBM25 RBM26 RBM34 RBM41 RBMS2 RBMS3 RBMX2 RBPMS RCBTB2 RDH11 RDH14 RDH5 REC8 RECQL RECQL4 RECQL5 REEP4 RENBP REPIN1 RERGL REST RETREG3 REV1 RFC2 RFK RFTN1 RFX3 RFXANK RGCC RGS17 RGS19 RGS3 RHBDL1 RHCE RHEB RHOA RHOB RHOG RHOT1 RIOK2 RIPK1 RNASE1 RNASEH2A RNASEL RND2 RND3 RNF10 RNF125 RNF139 RNF141 RNF167 RNF4 RNF44 RNF5 RNMT RNPS1 ROBO1 ROGDI ROR2 RPA1 RPA3 RPAP1 RPIA RPL11 RPL15 RPL17 RPL23A RPL24 RPL27A RPL29 RPL30 RPL32 RPL35A RPL36 RPL37 RPL38 RPL4 RPL41 RPL7A RPLP0 RPLP2 RPS13 RPS14 RPS15A RPS19 RPS2 RPS23 RPS24 RPS25 RPS27 RPS27A RPS27L RPS29 RPS3A RPS4Y1 RPS6 RPS6KA1 RPS6KA3 RPS6KA4 RPS7 RPS8 RPS9 RPSA RRAGA RRAGC RRAS RRM1 RRP15 RRP1B RRP7A RSAD1 RSF1 RTCB RTN1 RTN2 RUBCN RUFY1 RUFY3 RUNX1T1 RUVBL1 RWDD1 RXYLT1 RYBP RYK S100A13 S100A6 S100PBP S1PR5 SACK1E SACM1L SACS SAFB SALL2 SAP18 SAR1A SAR1B SAV1 SAXO6 SBSPON SCAF11 SCAF8 SCAMP1 SCAMP4 SCAMP5 SCARB1 SCARF1 SCD SCG2 SCGB1D2 SCLY SCN3B SCN4A SCNM1 SCRN3 SDC1 SDHB SDR39U1 SEC11A SEC16A SEC24A SEC24B SEC24D SEC31A SEC61A1 SEC62 SECISBP2L SELENBP1 SELP SEMA3A SEMA3C SEMA6B SERBP1 SERF2 SERGEF SERINC3 SERPINA1 SERPINA5 SERPINB13 SERPINB8 SERPINE2 SERTAD3 SETD5 SETDB1 SEZ6L SF3A3 SF3B2 SFPQ SGSH SH2B2 SH2D2A SH2D3A SH2D4A SH3BGRL SH3BP4 SH3GLB1 SH3PXD2A SH3TC2 SHARPIN SHB SHCBP1 SHFL SHMT1 SHOC2 SHROOM2 SIAH1 SIGMAR1 SIN3B SIRT2 SIRT4 SKIC2 SKP1 SLBP SLC11A1 SLC15A3 SLC16A10 SLC16A4 SLC19A1 SLC19A2 SLC1A1 SLC22A17 SLC25A15 SLC25A23 SLC25A24 SLC25A28 SLC25A3 SLC25A32 SLC25A37 SLC25A38 SLC25A4 SLC25A44 SLC25A6 SLC27A5 SLC27A6 SLC29A2 SLC2A4RG SLC2A6 SLC2A9 SLC30A9 SLC33A1 SLC35A2 SLC35F2 SLC38A1 SLC3A2 SLC41A3 SLC43A1 SLC46A3 SLC47A1 SLC4A3 SLC52A1 SLC52A2 SLC67A2 SLC6A13 SLC6A2 SLC6A8 SLC75A1 SLC7A1 SLC7A4 SLC7A7 SLC8A1 SLC8A2 SLC9A2 SLC9A5 SLCO3A1 SLCO4A1 SLF2 SLIRP SLITRK3 SMAD5 SMAD9 SMARCC1 SMARCD1 SMARCD2 SMARCE1 SMC4 SMC5 SMCHD1 SMG1 SMOX SMPD1 SMPD2 SNAI1 SNAI2 SNAPC1 SNCB SNRNP25 SNRPB SNRPC SNRPD1 SNRPD3 SNTB1 SNTB2 SNUPN SNW1 SNX13 SNX17 SNX3 SNX4 SNX6 SORBS3 SORD SOS2 SOX12 SOX13 SOX18 SOX4 SP3 SP4 SPACA9 SPAG5 SPAG9 SPATS2L SPC25 SPDL1 SPG21 SPI1 SPIDR SPOCK2 SPOCK3 SPON2 SPOP SPR SPRYD7 SPSB1 SPSB3 SPTAN1 SPTB SPTLC1 SPTLC2 SQSTM1 SRD5A1 SRP14 SRP54 SRPRB SRPX2 SRRT SRSF1 SRSF6 SRSF7 SSBP1 SSNA1 SSPN SSR2 SSRP1 SSX2IP ST18 ST3GAL2 ST3GAL6 ST8SIA3 STAMBP STARD5 STARD7 STAT3 STAT6 STAU1 STEEP1 STIL STIP1 STK17A STK4 STMN1 STMN3 STMN4 STON1 STUB1 STXBP2 STXBP5L SUCLG1 SULT1A2 SULT1E1 SUOX SUPT6H SUPV3L1 SUV39H1 SYNCRIP SYNE1 SYNGR2 SYPL1 TAB2 TACC3 TAF1 TAF1A TAF1B TAF4B TAF9B TAGLN2 TAGLN3 TARBP1 TASL TASP1 TBC1D16 TBC1D2B TBC1D5 TBC1D9B TBL1XR1 TBP TBX19 TCEA2 TCEAL2 TCERG1 TCF25 TCF7L1 TCF7L2 TCP11L1 TDG TDP1 TDRKH TECR TEK TELO2 TENT5A TEP1 TERF2IP TESK1 TESK2 TET3 TEX14 TFAP4 TFB1M TFB2M TFDP1 TGFA TGFB1 TGFBR2 THEMIS2 THOC6 THRA TIE1 TIMELESS TIMM10 TIMM13 TIMM17A TIMM8A TIMM9 TIPIN TJP3 TK1 TKT TLCD3A TLE2 TLE3 TLK1 TLL2 TLN2 TLR7 TM2D3 TM4SF1 TM4SF5 TMBIM6 TMC5 TMC6 TMCO1 TMED3 TMEM106C TMEM109 TMEM11 TMEM123 TMEM126B TMEM144 TMEM147 TMEM14A TMEM151B TMEM161A TMEM183A TMEM185B TMEM187 TMEM208 TMEM222 TMEM243 TMEM258 TMEM259 TMEM267 TMEM268 TMEM38B TMEM39B TMEM41B TMEM50A TMEM74B TMEM8B TMEM97 TMF1 TMPO TMX1 TNF TNFAIP2 TNFRSF10B TNFSF13 TNIP1 TNNT1 TNPO1 TNS4 TOM1L1 TOMM22 TOMM34 TOMM70 TOP2B TOP3B TOP6BL TP73 TPI1 TPP1 TPR TPX2 TRA2B TRAF3IP3 TRAK2 TRAM2 TRAPPC13 TRAPPC3 TRAPPC4 TRIAP1 TRIB1 TRIB3 TRIM13 TRIM28 TRIM3 TRIM44 TRIM45 TRIM46 TRIM66 TRIP13 TRIP6 TRMT1 TRMT11 TRMT61A TRNAU1AP TRO TROAP TRPC4 TRPC6 TRPM4 TRPV2 TSC22D3 TSN TSPAN13 TSPAN14 TSPAN15 TSPAN2 TSPAN3 TSPAN32 TSPAN4 TSPYL1 TSR3 TSSC4 TST TTBK2 TTC23 TTC3 TTC31 TTK TUBA1A TUBA1B TUBA8 TUBB TUBB3 TUBB4A TUBB4B TUBG1 TUBG2 TUBGCP5 TUFM TUSC3 TUT4 TUT7 TWF1 TWF2 TXNDC9 TXNRD1 TYMS TYROBP TYW1 UAP1 UAP1L1 UBA1 UBA2 UBA3 UBA52 UBAP1 UBAP2L UBE2C UBE2E1 UBE2G1 UBE2I UBE2O UBE2S UBE2W UBE2Z UBE3C UBE4B UBFD1 UBP1 UBXN7 UCHL3 UCHL5 UCP2 UFM1 UGDH UGGT1 UGT8 UIMC1 UNC119B UNC45A UNC5B UNG UPK1A UQCR10 UQCRC1 URGCP UROD USB1 USP1 USP11 USP14 USP19 USP22 USP27X USP3 USP33 USP48 USP49 USP7 USP8 UST UTP11 UTP3 UVRAG UXS1 UXT VAMP1 VAPA VAPB VAT1 VDAC1 VEGFA VIM VIPAS39 VKORC1 VNN1 VPS26A VPS41 VPS45 VPS72 VTI1B VTN VWA5A WAC WASHC4 WASHC5 WDR1 WDR12 WDR13 WDR3 WDR37 WDR43 WDR55 WDR6 WDR73 WDR76 WDTC1 WHRN WLS WNT6 WRAP53 WSCD1 WT1 WWP1 WWP2 WWTR1 XBP1 XCL1 XPO1 YARS2 YEATS2 YEATS4 YIF1A YIPF3 YJU2 YKT6 YME1L1 YTHDC1 YTHDC2 YTHDF2 YWHAZ YY1AP1 ZBED4 ZBTB17 ZBTB3 ZBTB38 ZC3H13 ZC3H4 ZC3HAV1 ZC4H2 ZDHHC13 ZDHHC17 ZDHHC7 ZER1 ZFAND6 ZFP36 ZFP36L1 ZFR2 ZKSCAN4 ZKSCAN5 ZMPSTE24 ZMYM1 ZMYM2 ZNF106 ZNF133 ZNF136 ZNF14 ZNF146 ZNF148 ZNF154 ZNF185 ZNF217 ZNF225 ZNF226 ZNF232 ZNF235 ZNF239 ZNF253 ZNF264 ZNF267 ZNF281 ZNF354A ZNF391 ZNF394 ZNF430 ZNF44 ZNF442 ZNF451 ZNF484 ZNF500 ZNF536 ZNF550 ZNF551 ZNF557 ZNF562 ZNF580 ZNF586 ZNF606 ZNF609 ZNF623 ZNF629 ZNF672 ZNF7 ZNF75D ZNF76 ZNF79 ZNF813 ZNF821 ZNF839 ZNRD2 ZSCAN12 ZSCAN32 ZSCAN9 ZSWIM1 ZWILCH ZWINT ZZZ3
